Gene lists read by software from the paper's tables and supplementary files (Rummagene). Names were converted to human gene symbols, whatever the organism studied; row order is not kept.

Genes (403): JARID2, DNMT1, GATAD2A, MIER2, VDR, PRDM12, SOX2, RCOR2, RARG, BMAL2, PDX1, EED, ZZZ3, FOSL2, ZEB1, HOXA10, E2F2, FOXI1, SUPT5H, CDK12, GATA4, OSR2, LMNA, ZBTB26, FOXQ1, EBF1, TP73, E2F6, CTBP2, ZNF157, FOXF2, INSM2, NFKB1, ZNF610, ETV1, NR2C2, HCFC1, IRF2, PTBP1, HOXC8, MBD1, ZNF24, HNRNPK, MEIS1, HNF1A, TFDP1, MAFG, IKZF2, ZSCAN9, E2F3, XRCC6, KLF7, ZNF654, SLC25A2, SNAI2, ID2, MEF2A, SPDEF, TEAD1, TFAP2A, ZNF416, POU3F2, ZNF547, IRX5, TAL1, KLF5, PADI4, TOX4, IRX2, SH2D3C, SOX10, CBLL2, RAG1, SLC25A37, RUNX2, KLF1, THRB, RFXANK, ZNF697, MEF2B, LEO1, DMRT1, CBFA2T2, PHF8, DLX2, ZFHX2, ZNF84, GATA1, GLIS3, OVOL2, ZNF155, MITF, TRRAP, RBL1, ZNF341, ZSCAN23, BMAL1, SRSF1, PPARG, LYAR, BARX2, SIX1, E2F8, MGAM, NKRF, GABPA, ZSCAN4, MEOX2, LMO2, HOXA6, FOXA1, NR5A1, ZFP64, KLF17, MECOM, ADNP2, NCAPG, RREB1, NCAPG2, HIC1, CASZ1, ZIC2, FOXA3, NCOR1, NFIB, ZNF707, RXRG, HOXB8, NRF1, HIRA, MYC, VEGFB, KDM4C, ELF1, PRDM14, DRAP1, ALX4, KLF8, MEIS2, KDM5B, GLYR1, GATA6, SOX5, ZNF426, MAF, ASH2L, RNF2, NR1H4, TBXT, MAFB, ZBTB8A, BCL6, HOXB1, GTF2E2, ZFAT, YAP1, DAXX, UBP1, KDM5D, DACH1, MTF1, SP7, RAD51, ATF7, SCRT2, ZNF584, ZNF423, ZNF175, ZNF324, TEAD3, HES1, PTTG1, LHX2, BHLHE40, E2F5, KAT5, CHD8, MLX, STAT1, SMARCB1, TCF7L2, MAFF, JMJD6, IRX3, ZNF530, MXD1, ZNF318, HOXB6, BACH1, MYBL2, HNF1B, HOXB2, ZBTB7B, RAG2, NHLH1, HEY1, CDK6, XRCC5, ASCL1, ZNF592, TRIM25, HOXA1, RUNX1T1, ISL1, CBFB, IRF7, PML, MSX1, HOXC11, NCOA2, DLX6, IRF9, CEBPE, ZNF623, KAT2B, ATF6, TARDBP, GMEB1, TET2, ARID3A, STAT4, HES4, TCF7L1, ZNF354C, ZNF280C, FOSL1, HESX1, BCL3, ZMYND8, SRPK1, FOXF1, CXXC1, NSD2, MEIS3, ELK4, WRNIP1, ELF4, PRAME, ZNF407, FOXC1, CREM, HOXA13, ERF, KCNH8, HES2, MCM3, BATF, ZNF239, CREB3L1, MYB, POU2F1, ETV7, NCOR2, RCOR1, FOXD2, HOXA2, HTT, ZNF76, RBFOX2, CAVIN1, ZNF140, WT1, RBBP5, ONECUT1, KLF15, ZNF560, TRIM22, EMX1, IKZF1, NKX2-1, PGR, GLIS2, HOXB5, KLF3, APOBEC3B, SVIL, SREBF2, TAF2, ZNF433, HIVEP1, PAX5, GATA2, ZNF792, ZNF658, MLLT1, USP7, ETV6, TP63, STAT3, POU5F1, E2F1, HDAC4, NR3C2, TFAP2C, EZH2, TCF4, RLF, GAS6, PMEPA1, MAZ, ZBTB7A, ZNF670, PBX1, MIER3, GFI1B, THAP1, NELFA, DNMT3B, HDAC1, HOMEZ, FOXP2, DCP1A, ZNF680, ZNF19, PROX1, TOP1, RUNX1, LCOR, MTA2, RBPJ, ZBTB39, DMC1, ELL2, NKX2-2, GRHL2, ZNF585B, CNOT3, CDK8, HOXC6, ZNF18, U2AF2, HOXB7, TCF21, KDM4A, ZNF555, CTNNB1, TBX3, FOXG1, ARNT2, FOXP3, DEK, ZNF101, LMNB1, BRD1, ZSCAN5A, POLR3A, CEBPG, CCND2, ATOH1, SCML2, MYCN, SIX4, ZNF384, ZSCAN16, EPAS1, TCF12, NR5A2, MIER1, ZFP42, BRPF3, SMARCA4, KLF9, LIN54, STAT5A, NKX2-5, RB1, ZFP69B, ERCC3, NFE2L1, ERG, CHAMP1, TAF7, PRDM11, ETV4, HOXB4, WIZ, FOXM1, KMT2D, STAT2, GTF2B, NFE2, ZBTB49, NFIL3, POU2AF1, SNAI1, SPI1, ZEB2, PRDM1, SIX5, NFATC4, SUMO1, E2F7, SOX13, ZNF366, ZFP37, ZNF687, CTCF, MAFK, THRAP3, CDC73, ZSCAN29, HOXA9, PRDM10
Column: DataSheet2.xlsx-RAGGAE_Results-Regulator
Caption: Click here for additional data file

Paper: PMC8481803
